Paper: PMC10084008
Source: Rummagene, which extracts columns of genes from supplementary tables. Genes are given as human symbols even where the study used another organism, and not in the table's order.

Column: JUM-42-363.nxml--ID; JUM-42-363.nxml--Radiomic_Features
Caption: and healthy ultrasound images. The details of radiomic feature distribution were provided in Table **3**  Comparison of selected radiomic features between experimental group and control groupF1F2F3F4F5F6F7F8F9F10
Genes (8): F10, ATP5PF, F3, F5, F2, F9, F7, F8
